Paper: PMC11889408
Gene lists read by software from the paper's tables and supplementary files (Rummagene). Names were converted to human gene symbols, whatever the organism studied; row order is not kept.

Column: jir-18-3125.nxml-Table_1-IL-6_Family_Cytokines
Genes (8): CNTF CTF1 IL11 IL27 IL31 IL6 LIF OSM
